Paper: PMC7236196
Source: Rummagene, which extracts columns of genes from supplementary tables. Genes are given as human symbols even where the study used another organism, and not in the table's order.

Column: 12885_2020_6908_MOESM8_ESM.docx-0-Name
Caption: we investigated an existing proteomic data set of non-malignant and malignant tissue samples from 2**8**  Additional file 8: Table S3. Detected proteins in β-oxidation and purine pathways
Genes (27): ECHS1, HSD17B4, AMPD3, HADH, ACADS, ACADM, GDAP2, ACAD9, ACADSB, PNP, ADSS1, HPRT1, CPT2, ACAD10, HADHB, ACADL, ACSL1, ADA, ADSL, ACOX3, AMPD2, EHHADH, ACOX1, APRT, NT5E, GDAP1, SLC25A20
